Paper: PMC12323604
Source: Rummagene, which extracts columns of genes from supplementary tables. Genes are given as human symbols even where the study used another organism, and not in the table's order.

Column: spectrum.03423-24-s0001.docx-0-Protein
Genes (77): UBA1 RAB15 MYL6 RPSA RAB11B LGALS3 TUBB4B HSP90AB1 ATP5PO RPL9 YWHAZ EPRS1 FSCN1 VIM SEPTIN7 NACA PFN1 RPL30 PDIA4 SRSF3 TPI1 RPS15 NFS1 EIF4A2 RPL29 HYOU1 ANXA8 RPL4 LGALS1 MDH2 YWHAB HSPB1 EEF1A1 AHCY P4HB ACTB LDHA RPS20 ENO1 NME2 KRT10 RPL31 HSPA9 RPL8 KPNB1 ALDOA NUCLEOLIN ALDH1A1 RPS26 RPS4X KRT2 CCT8 PDLIM5 EEF2 PKM HSPA8 RPS2 ANXA2 HSPA5 RPS13 RPL37A CCT4 EZR ATP5F1A RPS25 EEF1G RPL35 GAPDH CALR ANXA5 HSPD1 NNT ALB RPS27A SDHA RPS16 PSMA5
